Source: Rummagene, which extracts columns of genes from supplementary tables. Genes are given as human symbols even where the study used another organism, and not in the table's order.

Genes (12): RPN1 GYS1 RAC1 SLC3A2 WASF2 NDUFS1 NCKAP1 LRPPRC SLC7A11 NUBPL NDUFA11 OXSM
Column: 12672_2025_2344_MOESM4_ESM.xls-Sup-Table_1-id

Genes (226): UBD KRT6C F3 WASF2 MMP28 KRT15 UGT1A6 ALDH1A1 GRHL3 ALDH3A1 ACTA1 GPX2 SERPING1 TYROBP CAV1 KRT13 MGST1 SPRR1A SLC7A11 LCE3D PFN2 SPINK6 CALML5 HLA-DPB1 MMP1 KLF5 EYA2 GSTA4 EPCAM GLI2 ZNF770 CXCL11 CD3D CLCA2 CXCL14 CD14 TGM3 MT1E ARTN CYP2S1 KRT4 ME1 C1QB MYBPH KLK5 CPA4 KRT1 IFITM3 COL17A1 CCNA1 G6PD UGT1A10 ADAM23 DSG3 SIPA1L2 CEACAM5 ABCC5 SACK1B PTPRZ1 SPRR2F DAPL1 P2RY1 AKR1C2 FOXE1 SPRR1B SLC7A5 C1QA PIR CD74 DES HLA-DRB1 LAMC2 GSR SPRR2E NAMPT AIF1 CDA HAS3 GBP4 KRT75 IFI6 MT2A PLAAT4 HLA-DMB LAG3 KRT19 BST2 KLK8 KRT6B GJB2 LGALS1 GABRP TSPAN7 PSMB9 SCN9A SPRR2G GSTM3 FGFBP2 UGDH NFE2L2 SESN3 EPHX1 GCLC KLK7 GPC3 SPRR3 CYP4X1 SBSN MRAP2 TMPRSS4 GSTM2 NOTCH3 CCL5 VCAM1 PI3 GCLM GBP6 HLA-DQB1 KLK10 TMEM158 SPRR2A AKR1C3 HK2 PTHLH OSGIN1 KRTDAP CES1 GZMA FST GSTA1 C1QC HLA-F HLA-DPA1 CXCL9 IRF7 GZMH DSG1 ADH7 GZMB CLDN8 FAM25A PTGR1 NTS UGT1A7 MALL HLA-DMA IFIT3 TP63 SRXN1 AKR1C1 AKR1B10 ISG15 RIT1 PGD NNMT PLA2G4A HCST TMPRSS11A SLC7A8 GJB6 AKR1B15 SGPP2 PPL EPSTI1 PKP1 IFITM1 C6orf15 KRT16 MYH14 SPRR2B ZBTB7C HLA-DQB2 HLA-DRA SAA1 UCHL1 ODC1 GBP5 GSTM4 FGFBP1 APOE IL1A NTRK2 SOX2 APOC1 DIPK2A ABCC1 EHF CYP4F11 NKG7 KRT17 GNLY S100A12 CXCL10 KRT14 CCL19 ISG20 GSTM1 CCDC190 DMKN SPP1 HLA-DQA1 BMP7 GBP1 SERPINB13 RAPGEFL1 CD2 MMP3 UPK1B ALOX12 APOL3 IDO1 CYP4F3 LCE3E CALHM6 WFDC12 NQO1 MMP10 PANX2 TXNRD1 SLC2A1 SPRR4 IL32 IGFBP6 SOX21 WNT5A TFRC
Column: 12672_2025_2344_MOESM5_ESM.xls-Sup-Table_2-id

Paper: PMC12006595
